Paper: PMC3563624
Source: Rummagene, which extracts columns of genes from supplementary tables. Genes are given as human symbols even where the study used another organism, and not in the table's order.

Column: 2046-2530-1-22.nxml--Gene_symbol
Caption: ciliopathy mouse models with retinal degeneration have been reported and are summarized in Table **2**  Mouse models of ciliopathies with retinal degenerationaMAKKIF3ARP1CEP290AHI1/JouberinTMEM67/MKS3IFT88/TTC10 Tg737KIF7LCA5 lebercilinRP2RPGRIP1TCTN1RPGRALMS1ARL6/BBS3BBS1BBS2BBS4TTC8/BBS8MKKS/BBS6RAB8ATRIM32/BBS11
Genes (15): ALMS1 BBS1 BBS2 BBS4 CEP290 KIF3A KIF7 LCA5 MAK RAB8A RP1 RP2 RPGR RPGRIP1 TCTN1
